Paper: PMC4128630
Source: Rummagene, which extracts columns of genes from supplementary tables. Genes are given as human symbols even where the study used another organism, and not in the table's order.

Column: NIHMS575615-supplement-Supp_Table1.xlsx-CFIm25_regulated_3UTR_genes-Gene_symbol
Caption: a novel bioinformatics algorithm termed “Dynamic Analysis of Alternative Polyadenylation from RNA-Seq” (DaPars; see **Supplemental Methods**)
Genes (1430): KLHL24, RRAGD, FBXO30, JADE2, NIPA1, MPZL1, SETX, SERTAD2, ADH5, BORCS7, MXD4, NCOA7, KCTD10, ATP6AP2, NDC1, AASDHPPT, TLCD4, ABI2, IRF2BP2, EIF5A2, PAXBP1, SAMD12, DMAC2L, ETF1, DTWD2, UTP23, SLC9A7, QSOX2, ST8SIA4, GJC1, SMURF1, GOSR1, FKBP14, CCNY, RFX3, ZBTB21, MAPK1, CAB39L, MAN2A1, TOR1AIP1, CA13, VPS54, PHKA1, TIMCC, NAB1, STAT5B, C22orf39, SENP5, HS2ST1, CCNB1, ABCC6, PTPN14, TMEM128, TMCC3, DNAJC25, CNOT6L, REEP3, MIMS1, BNIP3, NUP153, GOLM1, SCARB2, GNAI1, TTC39C, SLC23A2, RYBP, SLC1A4, SMOC1, HNRNPA0, TMEM181, CLCN5, CFAP97, KIF11, ISCA1, ARL17A, LANCL2, OSGIN2, PGRMC1, GID8, VPS13D, TNRC6A, RIC8B, SIPA1L1, SMC2, KBTBD2, MRPS16, EIF2S1, ZC3H12C, RAB31, LHFPL2, ARHGAP35, UGGT1, SPCS3, CTBS, SGMS1, KAT6A, RGMB, WDFY3, SIKE1, RIN2, ARL5A, RAB11FIP2, ARID1A, COMMD8, IFT80, SNU13, LGALSL, PCMTD1, ATP11C, ERO1B, YAP1, SRP72, HACD1, FAABTP, TULP4, MCMBP, CYLD, DMXL1, WEE1, RBL1, RALA, ANKRD40, ARL4A, NFIA, TSPAN13, PUM2, RAMAC, PTGR3, GALNT7, SS18, MOXD1, GNG12, CCDC47, DGAT2, SNTB2, CLCN4, AP1S3, SMN2, ZNF207, ACLY, REPS2, PAK2, XRCC5, MAN1A1, RPIA, CPEB4, RRP1B, ATP8B2, EXOC2, SLK, STARD3NL, FAM217B, KLB, DST, MOSPD2, RIPK2, TBCEL, PHC3, UBFD1, NR3C1, CPLANE1, SNAP29, NUDT12, TADA2B, TBC1D23, ETS1, MTF1, PDXK, TBC1D9B, SMAD3, NSD1, TWSG1, RPP14, SELENOI, CDON, ARSK, PTP4A2, SMN1, SYNRG, ZNF331, MAP3K13, INSIG2, ARL1, FLVCR1, TNPO1, CD24, WDFY2, UBE2L3, GET4, MTM1, GAGE1, STK39, RNF146, CERS6, PLS1, AGGF1, UBR2, GCLC, SPAG9, UBASH3B, VPS35, MAPT, DDIT4L, FYRD1, FAR1, DAZAP1, PDS5A, SH3GLB1, AFTPH, GXYLT1, MAPK8, BAIAP2L1, DUSP3, SLF2, DIP2C, SPPL2B, TRIM33, NADK2, ARHGEF7, RBPJ, RNF217, GRPEL2, CILK1, B3GALNT2, FNDC3B, TMX1, CLOCK, EIF1AX, PTPN18, ATG2B, WDR41, DCAF13, CDC27, STYX, SLU7, BTRC, HEG1, INTS7, SGCB, PPP1R9A, CLN8, PCGF3, TMEM123, LONP2, CCDC14, ATP2C1, DTWD1, LMAN1, FGF2, DBT, KRAS, PHLDA1, RAB33B, AMOTL1, COA5, METTL2A, RAC1, STK38L, NT5DC1, MECOM, IKBKB, PROSER2, ENY2, CDC42SE2, GABPA, MLF1, CDC42BPA, PHAX, C3orf38, PIGX, TERF1, TMEM170B, SCAF11, CEBPG, SSBP3, RAB21, MED28, TASP1, MLEC, TRAF3, IPMK, HELZ, ACBD3, SIAH2, TRAK1, PDLIM5, ARPC5, PLEKHH2, BZW1, CDS2, SFMBT1, ZFR, ARHGAP18, MPZL3, CCT6A, LRCH1, DAAM1, PIP4P2, PRKAB2, ASB1, RBM8A, LPAR1, STAT3, FEM1B, RBSN, MSI2, PREX1, TMEM14A, MTMR2, PRKCA, MNT, MYO1B, XPO4, SLAIN2, CPS1, ONECUT2, IFT56, LPCAT2, USP14, ASXL1, MTMR9, PAX9, FLNB, ZSWIM6, NIN, STEAP2, SMAD6, CLCN3, GNB1, BPNT2, LYPD6, HCCS, COL5A1, AGA, LRIG1, PTPN3, KPNA3, DNAJC3, BRMS1L, MAU2, SLC30A7, CEP97, YES1, SYNCRIP, ZKSCAN3, ZBTB24, CDCA4, QSER1, SSH1, AP5B1, PRRC1, DPY19L1, DOCK5, ARMC8, TPCN2, ZSCAN25, KCNN1, CAMSAP2, AGAP1, RBM33, MED13, VKORC1L1, PSMD12, PDE7B, FASTKD2, FANCC, STC1, DSTN, FAM120B, NRAS, RRM2B, RPAP3, SDE2, RHBDD1, RHOBTB1, MTERF4, RNF138, PAQR5, CEP57L1, SLC20A2, THRB, CBX5, PCMTD2, PEX11A, MLLT6, SEC24A, SHOX2, ZSCAN29, EPC2, NDUFAF7, PPP2R2C, CTDSP2, HNRNPDL, ING1, PROSER1, TAF4, SLC44A2, BCL2L11, CRNKL1, ATF2, DNAJC16, ANKRD46, NUP58, USP30, WWTR1, TTC39B, INSIG1, ARFIP1, ESCO2, KLHL15, USP13, CD164, TMEM167A, SLC12A2, TMEM59, JRKL, MINDY3, TMEM245, VAV3, RXRA, YWHAB, EML4, TUSC2, TATDN3, PAPSS2, RDH10, ZBTB8A, INCENP, DPY19L3, RNF2, TP53RK, COL4A1, PMEPA1, CTDSPL, RPRD1A, WDR5, PLPP3, NDUFS1, ZNF592, CDK12, RNF141, BAG5, SH3RF1, FOSL2, DENND5B, NRG4, RAB27A, PPM1K, BLOC1S2, PDK1, TENT2, TNFRSF19, NUCKS1, PM20D2, G2E3, RNF144A, SYNJ2, VRK1, PGAP6, SMAD5, EMB, APAF1, HDAC9, TMA16, PTBP3, KIF13A, EOGT, GARRE1, WRN, SOCS6, ITGAV, NAA50, CTTNBP2NL, TCAIM, CXADR, AKIRIN2, WAPL, USP31, PBX3, TBC1D24, ATP6V1C1, KMT2A, NOG, ARHGEF9, NAV1, NCOA3, RCOR1, EP400, PIGN, NPHP3, DCP2, PRKCI, DCAF7, ADD3, PER3, TIMP2, ARID5B, LRP6, FAM117B, LRRC58, LRRC1, ARIH1, SORL1, EDEM1, DEPDC1B, ANTXR1, TAPT1, MRPL35, NEDD9, GPCPD1, RBM25, ASAH1, GSE1, DMD, STXBP1, TMEM33, KLHL2, P2RY2, AXIN2, FHIP1A, ZFHX3, TSN, MAPK9, CHD6, NAPG, NAA30, MAP7D3, WIPF1, PANK3, NRARP, TOM1L2, POU2F1, TRIQK, GABPB1, ZFX, TPPP, FAM8A1, RBMS1, SOD2, TSPAN9, GATAD2A, RREB1, UBTD2, CSGALNACT2, DENND3, THBS1, OPA1, DR1, SNX13, OPTN, CPSF2, SLC25A40, RAB10, ACTR3B, ITSN1, PRKAG2, ALPK1, LNPEP, ESYT2, GOLGA6L4, DERL1, YIPF6, NCOA1, DHFR, ATG4C, PKNOX1, PABIR2, SLCO3A1, SMIM13, RC3H1, CHEK1, ACOX3, SERPINB8, RASAL2, STAM2, SAMD4A, PPTC7, PIKFYVE, DNAJC19, IPO5, SUDS3, PDK3, FAM149A, CNOT7, KIAA1217, IKBIP, ZNF816-ZNF321P, TTC28, STX2, ARSB, PPP2R3A, IFT54, ERI1, SLC25A26, MECP2, RABGEF1, PACS2, IVD, EML1, ELOVL2, PTPDC1, TMEM64, COG6, ACADSB, NAV2, WDR1, GPBP1, SH3BP2, CLDN1, KDELR2, GXYLT2, MICAL3, NPTX1, ABHD2, CLDND1, CAB39, CIAO1, MAP3K20, SIX4, TMTC1, ARFGEF2, VSIG10, RBMS2, FAM91A1, GLCCI1, LYRM7, CTNNBIP1, YTHDC2, ADGRL2, TLE3, TMEM167B, PRMT2, HTATIP2, MTURN, RAB2A, SAV1, APLP2, ANP32E, PLA2G12A, ENTPD4, NT5C2, GTF3C4, TRAM1, NSUN3, NEBL, ARMC1, VMA21, RBFOX2, SREK1, XK, ANKIB1, HNRNPH3, ERLEC1, CSPP1, HMGB3, SMAD4, ARHGAP32, TENM3, ARID3A, ARHGAP12, RSBN1, AIMP1, AGPAT5, SGMS2, BUB3, MEF2A, ANKLE2, OSBPL3, TRMT5, GHITM, TSPAN18, APPL1, GOLGA6L9, DYNC1LI1, GLG1, ATP9A, RWDD4, UCK2, TIPRL, SOAT1, TMEM87B, DYRK2, SAR1B, RPL17-C18orf32, ADAM22, NACC2, MARK1, CSRNP2, CORO2A, USP32, NCBP3, SLC7A1, ECHDC1, KLHDC10, DGKE, TGFBR1, LRP8, LIMCH1, GOLGA7, AHR, TAF5, CDC73, SEH1L, IDS, USP6NL, PHLDB2, ARPP19, YOD1, C15orf40, DNPEP, HERC2, SLC11A2, GPD2, MAGT1, COQ7, CMPK1, TMCC1, MFF, TMEM47, UBL3, PUS7, LANCL1, LONRF1, LNPK, CLDN12, IQSEC1, KIAA1549, FAM110C, RAP1B, GLS, AZIN1, SPAST, COMMD3-BMI1, LAMC1, SERINC3, PRDM1, DAB2, CNOT8, ENPP1, FOXK2, HAUS2, EIF2S3, TGFA, POLR1D, PIGM, ATF1, SFXN1, KHSRP, SUSD1, CHD1, CTPS2, TCF7L2, RBM18, PJA2, PDCL, BLOC1S6, BBX, C9orf40, EXTL2, EMSY, TTLL7, DSC2, SRGAP1, MED29, SPECC1, ZNF33A, CHCHD7, ZIC5, MAP3K5, THNSL1, RANBP3, PET117, TENT4A, GNAQ, B4GALT5, MSRB3, TNKS, IDH3A, BACH1, PTGS2, DENR, NHLRC2, YTHDF3, FZD2, GPN3, PDE3A, FBXW2, CBFA2T2, PRELID3B, KATNAL1, FAM177A1, DPH6, VPS26A, CHMP2B, AGO4, FAM199X, DNM1L, IKZF5, CCSER2, CD46, CEP20, SWAP70, ACER3, ZMAT3, DCAF5, CLK4, NPEPPS, ISOC1, CDS1, DSC3, ATF7IP, TGFBRAP1, BACE1, ARHGEF12, KMT5A, CHMP5, SLC25A24, HYCC1, RPE, IFNAR1, TNRC6B, DTL, DYNC1LI2, BRI3BP, WDHD1, LEPROTL1, ZFYVE16, USP7, PRKCE, PRKAR1A, DNAJC18, FAM241A, NUDT4, PRRG1, C4orf46, PRRC2B, MEX3A, ZNF644, SLC35B4, CREBZF, ARK2N, SSX2IP, CHMP1B, HINT3, F2R, ZMYND11, RBM39, SPAG16, SLC67A2, ATMIN, SRSF10, PAWR, CAST, BNIP2, GPAM, SLC38A1, RDX, TBL1XR1, REEP1, OSBPL6, ZNF2, HSPBAP1, ARL13B, GNPNAT1, WBP4, AIFM2, ORC2, RTN3, SDHAF3, ATG10, ATXN7, PLEKHA1, C6orf89, PTPRF, SPTLC2, UFM1, OSMR, UBE2N, PCNX1, PCYOX1, LRTOMT, TOMM20, RFLNB, NR4A3, LSM11, GALNT10, TBC1D9, KIF21A, NFIB, PPAT, RAB3GAP2, CCDC174, EHMT1, ZHX3, ATL2, GOPC, FAM3C, VPS26B, TLK1, DSCC1, RBM27, DICER1, NTAQ1, CDK17, DENND4A, SNX5, ERLIN2, SNX4, AGO2, SEL1L3, TBC1D12, CALD1, BIVM, DCLRE1B, ITGBL1, VPS13B, EMP2, COL4A5, ADCY9, TNFRSF10B, NUP133, FAM204A, RMDN1, LIN7C, WNK1, SPRTN, TMED7, WDR36, TP73, STK26, SEMA6D, E2F6, GPR155, TMPO, RBM26, KITLG, SAR1A, CUL4B, ARF6, HOOK1, CGGBP1, CDYL, DSEL, SLC41A2, ARMCX3, PLEKHA8, COL25A1, KIF1B, CBFB, RPS6KB1, EDNRA, GPR180, RAP2A, PLEKHG1, GNA12, EHF, PLK4, ATG12, CACUL1, TRAF5, TBC1D30, COA7, BNC2, MTF2, SRPK2, GTF2A1, TSFM, UBE2J1, LARP4, OTULIN, STAG2, FNBP1L, MTRF1L, AGPAT3, CAMK2N1, C6orf120, TPMT, TAX1BP1, UBIAD1, IGF1R, GAPVD1, SUPT4H1, CPNE3, CPEB2, TANC1, UBE2E2, PBRM1, NAA25, NSD3, MAP2K4, KIF14, RAD50, SOCS4, ELL2, ZMYM4, DPY19L4, IMPACT, ACAP2, NDST1, TMC7, NIPSNAP3A, CSNK1G3, NANP, LZIC, RAB8B, PTEN, EEIG2, CD55, NSD2, ABRAXAS2, DCP1A, SLC25A36, DCUN1D4, TAP2, QPRT, DNAJB11, SDAD1, CLIP1, STRIP2, SDC2, FERRY3, DNAJC24, NUP155, CTBP2, CDC50A, NFATC2IP, UBE2A, KREMEN1, SEMA3C, SYNJ2BP, MOB4, XPO1, NEDD4, KLHL20, ODR4, PMAIP1, HADH, DNAL1, PGBD1, TSC22D2, SETD5, SMARCE1, RB1CC1, PRR11, PIAS2, CLCC1, G3BP2, SSH2, MRPS35, NCBP2, TMX3, LIMS1, YME1L1, STK17B, PTPRR, USP12, RIMKLA, PGBD2, BTBD3, RNF216, NBN, MIMS2, RIT1, CDC40, ABCB8, SPIN3, PRKD3, NUDT4B, FOXP1, RASGEF1A, BAZ2A, ACP1, TFCP2, RLIG1, CCNT2, DYNLT3, SPRING1, NDFIP2, RCAN3, RERG, DDHD2, SGTB, PALLD, CLIP4, RCOR3, CCDC126, HIPK3, CD44, NR4A2, GPR160, MAP4K4, NFXL1, UGT8, OXCT1, UBE2G1, MCFD2, PTGFRN, PXDN, BBS10, PLXNA1, FLVCR2, RMP64, WTAP, KIAA1143, YAF2, LIN54, CD109, HAUS6, VPS36, ZNRF3, CHMP4B, SIRPA, SMNDC1, TMED5, LARP4B, PARD3, HDAC4, IREB2, EOMES, UBE2K, ERCC6, UBR1, KIAA0319, ZNF532, MSX2, CAV1, DUSP8, PHF12, GMEB2, RCHY1, METTL14, BKGD, CAMSAP1, SCRN1, GK5, TRMT1L, SEPHS1, GIT2, GPX8, CCNJL, KLHL42, TCP11L1, FOXO3, SSR3, RSRC1, KRABD4, TFPI, SKA2, PRKACB, GALNT2, ALG10, NRP1, TOMM5, ERO1A, ANKRD28, GLE1, DDX18, ZWINT, TMEM267, STX7, ADAM23, FZD3, LRRFIP2, DCAF10, DLC1, DHODH, COPS2, NPR3, SPOPL, SKIL, TMEM9B, DNAJC5, PAFAH1B1, RAB3GAP1, CNOT6, PPP1R15B, CASK, HNRNPUL2, AK4, ARID2, SLC35D1, GCOM1, CREM, IER3IP1, QRSL1, HSDL2, RAB14, RPL15, TNFSF9, MRGBP, PODXL, ZNF831, SECISBP2L, WDR35, ALDH5A1, CCND1, AFAP1, RNF38, UBE2H, IL13RA1, PNPLA3, TPP2, MCOLN2, NOL4L, CPD, CREG2, MBNL2, ZNF548, RALGAPB, SEL1L, ZCCHC10, CCDC91, PCLAF, JKAMP, MACF1, MED21, SAP30BP, PBX1, VEGFA, INTS6, TSC1, CDK19, RGL1, RALGPS2, POGLUT1, PHACTR2, MAP1LC3B, ATAD2B, NXPE3, NCBP1, OTUD4, DCAF17, ARFGEF3, MACIR, SYNJ1, SAMD8, DPYD, TFAP2A, ARHGEF28, DCBLD2, RUFY3, LPGAT1, POP1, SLC5A3, PRKAA1, MDM4, SUGT1, ATL3, ACSL4, SYAP1, EFNA5, SLC60A2, RPS6KA3, UBQLN1, HOOK3, CEP43, MAMLD1, MRPL42, WIPF2, PSMC6, RAVER2, NHLRC3, HUS1, GSK3B, ETNK1, MTDH, GPT2, EPB41L4B, NAP1L1, TRERF1, RABEP1, CCSAP, PDE4D, SLC30A6, TM2D3, IFIT5, DUSP16, NUP50, APBB2, NIPAL3, ZNF550, BTBD7, ATP6V0A2, CPM, WDR37, TDP1, ADAM10, CD2AP, UBE2R2, UGCG, RIOK3, PACRGL, ZNF473, AGPS, DNAJB9, CDC42EP3, IL17RD, GOLT1B, SH3BGRL2, PEX13, ARIH2, AGO3, VOPP1, CHURC1, DPP8, ADGRG6, CEP104, APOOL, OXR1, RTL8B, DEPDC1, CCDC93, LTBP1, TIMM17A, DCUN1D1, SLC16A6, SMCHD1, PDE3B, ME1, GPR161, MAPRE2, STX6, ITCH, SVIP, MYBL1, EGLN1, APH1B, VHL, NDUFA5, METTL2B, BRWD3, N4BP3, MAP7, RAB4A, PRDX6, HIPK1, IFT38, PDE8A, NOM1, ARL8B, CBX3, UTP15, PAFAH2, ITPR2, RABL3, NRP2, GMFB, APPBP2, SBF2, METTL8, JAZF1, ZBTB44, AGTPBP1, PALS1, BCORL1, LAMP2, SATB2, RBMXL1, VIPR2, DCTD, SUMO3, TSLIG2, MBTPS2, KLF11, MID2, GFM1, TBX3, CAV2, TTC33, CRACD, HERC4, BAG4, WASHC4, CNTLN, ELOA, SYPL1, RIC1, CAMK1D, ANAPC13, LYSMD4, GCFC2, MEAK7, TMEM263, GAN, EVI5, MRE11, SCD, RABGGTB, GPR63, UBR3, CXorf38, SLMAP, MTMR12, RNGTT, EIF4B, DDX51, PRKAR2B, CELF1, SCRN3, XRN1, PPFIA1, ACVR2B, PRELID2, PECR, PLD1, PAK1, CHML, VCPIP1, EFCAB14, FNDC3A, IGF2BP1, ANP32A, C5orf24, WDR7, ACADM, PCNP, METTL4, ATG4A, NR2C2, SERP1, ARHGEF26, PNPLA4, TMEM248, CKAP2, BDNF, FOXN3, TEAD1, PRSS12, TMEM38B, SLC7A2
